Paper: PMC3033174
Gene lists read by software from the paper's tables and supplementary files (Rummagene). Names were converted to human gene symbols, whatever the organism studied; row order is not kept.

Column: mjhid-1-2-e2009012.nxml--Gene
Caption: Cellular genes silenced by promoter hypermethylation in EBV-associated lymphomas and derived cell lines. For detailed discussion see Niller et al.97BLABF1BCL2-family (proapoptotic members)BCMABOB.1/OBF.1CHK2 kinaseCyclin D2CD19CD20CD79BCD59/HRF20DAPKDLC1FHITGADD25GGSTP1LCKMAPK10/JNK3O6-methylguanine-DNA MTasep16/CDK4Ap15/CDK4Bp57/KIP2p73PCDH10PLK2PU.1PTPN13/FAP1RASSF1ASYKWNT5A
Genes (16): MSC, SYK, ARHGAP24, WNT5A, LCK, FHIT, PCDH10, RASSF1, GSTP1, CD79B, DAPK1, PLK2, DLC1, SPI1, CD19, TNFRSF17
